Paper: PMC7352612
Gene lists read by software from the paper's tables and supplementary files (Rummagene). Names were converted to human gene symbols, whatever the organism studied; row order is not kept.

Column: ijms-21-04402.nxml--Helicase
Caption: to outline the different RNA helicases that have been implicated in eukaryotic translation initiation (**Table 1**)  RNA Helicases Implicated in Translational ControlDDX2A/DDX2B(eIF4A1/eIF4A2)DDX3XDHX29DHX36DHX9DHX33DDX1DDX41DDX6
Genes (8): DHX33, DDX3X, DDX41, DHX29, DDX6, DHX9, DHX36, DDX1
